Paper: PMC8565083
Source: Rummagene, which extracts columns of genes from supplementary tables. Genes are given as human symbols even where the study used another organism, and not in the table's order.

Column: 12859_2021_Article_4432.nxml--Symbol
Caption: Overall, there was general consistency between the probe sets identified, with 2**3**  Probe sets identified by Models II, III , and IV under four different priors for \documentclass[12pt]{minimal} \usepackage{amsmath} \usepackage{wasysym} \usepackage{amsfonts} \usepackage{amssymb} \usepackage{amsbsy} \usepackage{mathrsfs} \usepackage{upgreek} \setlength{\oddsidemargin}{-69pt} \begin{document}$$\pi _j$$\end{document}πj using Bayes factor for testing \documentclass[12pt]{minimal} \usepackage{amsmath} \usepackage{wasysym} \usepackage{amsfonts} \usepackage{amssymb} \usepackage{amsbsy} \usepackage{mathrsfs} \usepackage{upgreek} \setlength{\oddsidemargin}{-69pt} \begin{document}$$H_{0j}: \gamma _j = 0 {\text { versus }} H_{aj}: \gamma _j = 1$$\end{document}H0j:γj=0versusHaj:γj=1\documentclass[12pt]{minimal} \usepackage{amsmath} \usepackage{wasysym} \usepackage{amsfonts} \usepackage{amssymb} \usepackage{amsbsy} \usepackage{mathrsfs} \usepackage{upgreek} \setlength{\oddsidemargin}{-69pt} \begin{document}$$\pi _j=0.05$$\end{document}πj=0.05NKX2-3CEBPDPBX3CFDVNN1ST18H1-0DUSP6LILR2HGFCLEC11AFSCN1TNFSF10SLC44A1MSRB3OLIG1RUNX1T1HOXB3ARMH1SELENOPTAL1SLC40A1
Genes (21): ARMH1 CEBPD CFD CLEC11A DUSP6 FSCN1 H1-0 HGF HOXB3 MSRB3 NKX2-3 OLIG1 PBX3 RUNX1T1 SELENOP SLC40A1 SLC44A1 ST18 TAL1 TNFSF10 VNN1
